Paper: PMC4644846
Gene lists read by software from the paper's tables and supplementary files (Rummagene). Names were converted to human gene symbols, whatever the organism studied; row order is not kept.

Column: JIR2015-235170.nxml--Detected_in_PMNs
Caption: regulate various PMN functions such as superoxide production, degranulation, and chemotaxis (Figure 1(b) and **Table 1**  Neutrophil functions modulated by Arfs and their regulatorsArf1Arf6CYTH-1CYTH-2/3GBF1GIT2ASAP1/2ACAP1ARAP1ARAP3AGAP2ADAP2
Genes (7): ARAP1, GIT2, GBF1, AGAP2, ADAP2, ARAP3, ACAP1
